Paper: PMC7434941
Source: Rummagene, which extracts columns of genes from supplementary tables. Genes are given as human symbols even where the study used another organism, and not in the table's order.

Column: fped-08-00464.nxml--Causative_gene
Caption: hypoplasia congenita (AHC) and familial glucocorticoid deficiency (FGD), et al. should also be considered (**Table 1**)  Candidate genes were sequenced to identify mutations in patients with adrenocortical insufficiencyNR0B1 (DAX1)GKNR5A1(SF- 1)PRKACADHCR7POMCPDE8BPDE11APRKAR1ALHX4ARMC5MC2RH6PDCDKN1CCYP11B1ABCD1SOX3GNASMRAPHSD11B1MKS1CYP21A2NNTTBX19MEN1MCM4AIRECYP17A1NR3C1PCSK1TXNRD2CYP11A1HESX1HSD3B2TP53CYP11B2PORPROP1STAR
Genes (37): AIRE PDE11A NNT DHCR7 GK PRKAR1A TBX19 CYP21A2 ABCD1 MEN1 CYP11A1 STAR ARMC5 CYP11B2 HSD11B1 H6PD SOX3 HESX1 LHX4 PDE8B CYP11B1 POR NR3C1 MC2R POMC CYP17A1 GNAS MRAP MCM4 PRKACA CDKN1C PROP1 MKS1 TP53 HSD3B2 TXNRD2 PCSK1
